Paper: PMC8365772
Source: Rummagene, which extracts columns of genes from supplementary tables. Genes are given as human symbols even where the study used another organism, and not in the table's order.

Column: Table_2.xlsx-Sheet1-Supplementary_Table_2_Primer_sequences_used_for_qRT-PCR
Caption: adjacent samples using the 2–ΔCt method. Primer sequences used for qRT-PCR are shown in **Supplementary Table 2**  Click here for additional data file
Genes (7): RAD51, RFC4, GAPDH, PARP1, EXO1, BRIP1, RMI2

Column: fgene-12-721873.nxml--Unnamed_0; Table_5.xlsx-survival-Supplementary_Table_5_Effect_of_six_prognostic_genes_on_the_overall_survival_of_patients_with_TNBC
Caption: to the normal samples (Figure 3). The results of qRT-PCR analysis were showed in **Table 1**  Results of quantitative real-time PCR (qRT-PCR)PARP1RAD51EXO1BRIP1RMI2RFC4
Genes (6): PARP1, BRIP1, RAD51, RMI2, EXO1, RFC4
